Paper: PMC12870188
Gene lists read by software from the paper's tables and supplementary files (Rummagene). Names were converted to human gene symbols, whatever the organism studied; row order is not kept.

Column: 12931_2025_3474_MOESM1_ESM.docx-4-miR-92a-3p
Genes (69): ARID4B, BCL2L11, BMPR2, BRAF, CACFD1, CAPRIN1, CCL8, CCT7, CD69, CDH1, CPEB2, CUX1, DNMT1, DUSP10, EGR1, EHBP1, FBXW7, FNIP1, HDAC2, HIF1A, HIPK1, HIPK3, IBSP, IKZF1, ITGA5, KAT2A, KAT2B, KLF2, KLF4, LASP1, LATS2, LGR5, MAP2K4, MAPK8, MAPRE1, MSL3, MTO1, MYCBP2, MYLIP, NR1H4, NRF1, OSBPL2, OSBPL8, PCGF5, PCMTD1, PHLPP1, PTEN, RAD21, RASAL2, RBM10, RFFL, RGS5, RORA, RPL3, RPS5, SCLY, SIRT1, SOCS5, SP1, SRPRA, STAT3, TANC2, TF, TGFBR1, TGFBR2, THBS1, TP63, TRAP1, WWOX

Column: 12931_2025_3474_MOESM1_ESM.docx-4-miR-146b-5p
Genes (31): A2M, BAG1, BTG2, CCDC6, CDKN1A, EGFR, ERBB4, HNRNPD, IL1RAP, IL36R, IL6, IRAK1, KIT, MMP16, MYO6, NFKB1, NOLC1, NOVA1, NUMB, PAX8, PDGFRA, RARB, RHPN2, S100A12, SLC5A5, STC1, TLR4, TRAF6, UHRF1, ZNF117, ZNRF3

Column: 12931_2025_3474_MOESM1_ESM.docx-4-miR-182-5p
Genes (61): ADCY6, APLN, ARRDC3, ATF1, BARD1, BCL2, BDNF, CADM1, CASP2, CCND2, CDKN1A, CDKN1B, CHEK2, CHL1, CLOCK, CREB5, CUL5, CYLD, DLL4, FBXW7, FGF9, FLOT1, FOXF2, FOXO1, FOXO3, GPX4, GREM1, GSK3B, ITGB1, LRRC4, MITF, MTSS1, NDRG1, NRN1, NTM, PAX6, PCDH8, PDCD4, PDK4, PFN1, PKD1, PTEN, RAD17, RARG, RECK, SATB2, SMAD4, SMARCD3, SNAI2, TCEAL7, THBS1, TIAM1, TNF, TP53BP1, TP53INP1, TRIM8, TSC22D3, UBAC2, ULBP2, UQCRFS1, ZFAND4

Column: 12931_2025_3474_MOESM1_ESM.docx-4-miR-199a-3p
Genes (33): APOE, CAV2, CD151, CD44, CDK7, DNAJA4, FGF1, FLT1, FOXA2, FUT4, HGF, IGF1, IL6, ITGA3, KDR, KRT7, MAPK1, MET, MTOR, PAK4, PIK3R1, PTGS2, SLC67A1, SMARCA2, SOCS7, SP1, STAT3, STK11, TFAM, TP53, VEGFA, YAP1, ZHX1
